Source: Rummagene, which extracts columns of genes from supplementary tables. Genes are given as human symbols even where the study used another organism, and not in the table's order.

Genes (10): ARID2, FOXO3, HIF1A, MATR3, MYO10, PLK1, POLE3, PSIP1, RHOA, SOCS1
Column: fimmu-13-878630.nxml--miRNA
Caption: Regulated genes involved in HIV-1 infection by miR-18a-3p, miR-296-5p and miR-155-5p are shown in **Table 3**  Differentially expressed miRNAs between LATE and EARLY treated HIV-1-young adults and list of targeted genes involved in HIV immunopathogenesismiR-1248miR-501-3pmiR-548d-5pmiR-18a-3pmiR-296-5pPLK1miR-155-5pSOCS1HIF1AMYO10POLE3ARID2MATR3RHOAFOXO3PSIP1

Paper: PMC9074828
